Source: Rummagene, which extracts columns of genes from supplementary tables. Genes are given as human symbols even where the study used another organism, and not in the table's order.

Genes (33): APC, ARID1A, ATM, BRAF, BRCA2, CDH1, CDKN2A, CTNNB1, ERBB2, ERBB3, ESR1, FGFR1, FLT3, GNA11, GNAS, IDH1, KRAS, MET, MTOR, MYC, NF2, NFE2L2, NRAS, PIK3CA, PIK3R1, PTEN, PTPN11, RB1, SF3B1, SMAD4, TP53, VHL, WT1
Column: po-7-e2200421.pdf-20-NF1

Paper: PMC10309549
